Paper: PMC10475376
Gene lists read by software from the paper's tables and supplementary files (Rummagene). Names were converted to human gene symbols, whatever the organism studied; row order is not kept.

Column: ab-23-0057.nxml--Name
Caption: were198. ANGPTL1–8 was composed of 4 to 8 exons determined by Spidy program analysis (**Table 2**)  Basic information of pig ANGPTL1–8ANGPTL1ANGPTL2ANGPTL3ANGPTL4ANGPTL5ANGPTL6ANGPTL7ANGPTL8
Genes (8): ANGPTL1 ANGPTL2 ANGPTL3 ANGPTL4 ANGPTL5 ANGPTL6 ANGPTL7 ANGPTL8
